Paper: PMC9510608
Source: Rummagene, which extracts columns of genes from supplementary tables. Genes are given as human symbols even where the study used another organism, and not in the table's order.

Column: v1.xml-Table_1-RNA
Genes (23): SPTBN4 ANP32B CGNL1 NEFM RASD1 IL16 FLG PLEKHA4 CA11 CCDC88C NET1 ERG CRACD RAB13 TRAK2 GUCY1A2 DNAH10 CSF1R KIF21B PITPNM3 CDC42BPG C1orf115 IL33

Column: v1.xml-Table_1-RNA_1
Genes (25): IGFBP3 CPA4 CD248 GDF6 PKD1 B4GALT1 CHPF ITGA5 COL4A1 TNFRSF11B DAG1 RECK GAS6 ARSJ TRAM2 OXTR OSMR EDIL3 MEGF6 ANGPTL4 UGCG FSTL3 SLC16A3 P3H4 COL8A1
